Paper: PMC11213466
Gene lists read by software from the paper's tables and supplementary files (Rummagene). Names were converted to human gene symbols, whatever the organism studied; row order is not kept.

Column: jci-134-180012-s005.pdf-15-Antigen
Genes (11): IL7, IL1A, IL22, IL2, IL4, IL11, IL31, IL15, IL17A, IL17F, IL6

Column: jci-134-180012-s005.pdf-17-HSV_glycoprotein_G
Genes (10): TPO, CXCL5, DLAT, CCL21, CXCL9, CXCL13, CXCL10, CXCL8, CXCL16, TG

Column: jci-134-180012-s006.xlsx-Fig_4c-Unnamed_1
Genes (83): APAF1, GPC6, FLI1, GOLGA6L19, PABPC1, ZNF546, ANKRD24, LOC102723475, EIF3A, C10orf67, USP6NL, TUSC2, PRSS35, FNDC5, PNKD, ALK, POM121L12, ZNF22, THY1, TPRX1, ZHX3, MROH2B, GPATCH3, LHX9, PRKX, DCAF15, KIAA0513, FUNDC1, OLFM2, PRPS2, FAF1, TRMO, PGP, MTIF2, G2E3, LOC101927375, RSF1, UBL7, ZNF596, TLR7, RNF181, VAX2, FNDC8, CAPN12, SMAD2, MAPK11, FFAR3, KRT33A, RAD23B, TFPT, DES, BAZ1B, RTP4, CEBPA, SRGAP2B, CINP, RDH14, KLHL42, R3HCC1, TAF5L, PABPC4, STX17, LAYN, ZCCHC12, KCNJ5, CDCP1, RAD54L2, PRRC1, NAA16, HDGF, ZNF780B, PRR30, ACADL, FIBCD1, RAB25, RPE65, ACO2, UPF3A, DOCK8, IL15, OSBPL11, C14orf180, KRT33B

Column: jci-134-180012-s006.xlsx-Suppl_1a-Unnamed_1
Genes (577): STN1, NSMCE3, TMEM95, GAR1, RRAGB, NBN, ZBTB47, FNDC11, TENT5B, SLC27A4, NUTM2G, CCDC13, PPP4R2, KCNK3, C16orf78, DDX1, FAM216B, PRDM13, ESF1, THAP11, NOTO, CDX2, CBL, TSC22D1, CNGB3, RDH10, STX5, DEFB119, MNDA, UBA5, PRKRA, GORAB, NOP16, TRIM6, TMCO2, ACTR3C, BEX1, PPP1R36, TRA2B, NDUFS3, CGGBP1, URM1, SLC28A3, FDX1, STX10, UBA52, NUP50, ZXDA, TAS2R60, RBM18, TCERG1L, CDC37L1, SCARA3, NPY, JCHAIN, KCNJ5, SLC37A2, RRAS, CLBA1, MTERF3, DEPDC1, VPS26A, FOXL1, ECHDC3, RNF180, MAP6D1, PRDM9, POU3F1, SSB, ITPRIPL1, HLA-DQB2, ZMAT5, PSMA6, MED6, C1orf52, XIAP, GTF2E1, HTR1B, C10orf120, DEFB118, PRB4, IFRD2, JOSD1, FHIP2A, COMMD7, AIMP1, RAP1GAP2, PRR30, SOX5, RPIA, CALHM3, ATL3, RTN4RL2, SLC7A6, ZIM2, CCNE2, ATF7IP2, RMND5A, SEC14L5, TMEFF1, DAZL, HAPSTR1, CFAP144, UPF3B, DAPL1, RRAGC, ZNF296, IL17F, APOA1, FARSA, GMNN, ZIC2, CYSRT1, ATXN3L, RMDN2, RPS10, CPXM1, TDO2, ZNHIT1, HDGFL3, TIGD1, ADGRG3, AP3M1, FBXO42, CD38, GPR160, ZNF90, ZNF140, CCDC9B, EPSTI1, EID3, MYH4, SLC1A4, TRUB2, CATSPER2, GAGE2E, PEA15, THSD1, DNAJC3, DYRK3, ABL1, UCK2, ZC2HC1B, SUCLG1, ZAR1L, HLA-DRB4, GZMA, TNNI2, NDC80, ZNF697, GTF2F1, EIF4A1, CAVIN2, S1PR1, ARRDC2, ZNF200, EPC2, IL36RN, SPAG8, BIN2, PSMC5, NUPR2, EMC7, RAB1A, VGLL1, DAB2, IKZF1, RPAP3, DYNLT2B, RAB28, CHMP4C, FRMD4B, OCIAD1, RNFT1, VRK2, FSCN1, SAYSD1, RAE1, ZDHHC6, NKX2-6, COQ10A, GKAP1, KIR2DL5B, DHDDS, BCL10, XKRX, PROB1, CLN8, RTL10, CLTRN, NUP42, TIGD6, HYCC2, TRMT112, XAGE5, PRAMEF8, ZNF681, ST8SIA2, BIVM-ERCC5, FGL2, CREB3L4, SDHAF4, BEX3, PIK3CG, LARP1, BMP1, ATXN7L3B, KLF2, RGCC, ELK4, PERM1, SPATA3, PRPF18, UGT2B28, PPM1E, SH2D4A, CKM, CCDC73, HOXA13, GIPC2, GTSF1L, SIAH3, CA1, MIA2, CCNE1, CYTH4, TSLIG3A, PPIF, ZSCAN31, MAFA, PLSCR4, C1orf115, GET3, PRSS8, SLC2A5, CARD8, ACBD5, ATP5MF-PTCD1, ZNF597, PMS1, S100A1, AKT2, PHF2, RAB7B, ZNF770, UBE2E1, CLTA, OR2T5, SLC12A9, TNFRSF1B, CCDC42, MRPS18A, LIPA, PYURF, EDF1, LOC102723382, GPR137B, MYOZ3, ABRA, STMND1, PSAT1, SPC24, RAB7A, ALYREF, GPRASP2, CD320, OIP5, RNASE1, C19orf81, SGO1, USP1, UPRT, PHF13, NUDT11, H2BC18, XPR1, NOA1, RPL23, ZMAT2, MAPK9, BANF1, EHD2, FKBP3, MYL7, IL20, PRR29, TTK, P2RY8, UXT, TTC9, NAA11, GRP, KMT5C, BBIP1, LIPI, HIC2, SMCO1, RCC2, SFTPA1, CABLES2, MMGT1, G2E3, NPIPB6, P3H4, KLHL35, CENPS-CORT, PPP1R2, DBNDD1, SNX8, GSPT2, DRC10, LOC105372704, RNF125, GHRL, PDZD8, FAM76A, APBB1IP, SSMEM1, FAM110C, NFIC, ZNF691, PRDX4, FIRRM, RAB6B, CLPX, RHEX, NUP62, KRT8, IKZF5, METTL1, INSM1, PRRC2B, PIERCE1, ZSCAN5A, CSPG5, DHRS7B, KLF10, PCP2, TMEM167B, NHSL2, DCAF17, MMP7, TEAD4, ADCYAP1, SPRTN, GPAM, MAP1LC3C, MED7, CDC23, CKLF, TMEM215, PLAGL1, TMEM123, GAGE10, C14orf180, TMEM106C, FANCA, GBX2, VPS53, VAMP4, AGXT2, ZC3H13, PPP4R4, DPEP1, UBALD1, GSS, CD164, H2AC1, SYNDIG1L, POLL, NPIPA1, TAOK1, PTTG1, REEP2, VXN, GPATCH11, SARNP, TFAP2B, PGAM5, DYNC1LI1, MYCN, KDM4A, PDPK1, SAMD9, TOX, HYPK, C10orf62, TBPL2, ABRAXAS1, MCUR1, C11orf86, ZAR1, LMOD1, HOXD10, TNFSF11, DGKK, DLX4, C1orf50, NLN, B3GNT7, ZNF593, PRPS1, PBK, CAMK2N1, YY2, CFAP96, AJAP1, ROPN1B, PTGDS, RNASE10, SPINK4, AKAP14, FZD4, DVL1, GUCA1B, CDS1, SAMD3, AZGP1, DHCR7, MRGBP, SEC14L2, SAP130, SULT1B1, ZNF256, RRP36, RSPH1, ARHGAP44, IL1RAPL1, PRRG2, KLF17, UBTD2, LCLAT1, PRIMPOL, INSL4, ACSL3, ISCU, CHAMP1, GRIK1, COXFA4L2, GLIS1, LYG2, SUN5, WBP11, SH3GL3, CD80, PLGRKT, MS4A6A, GFY, SRSF1, RIPPLY2, FAM209A, STPG2, PITPNC1, ZNF611, IL5RA, FGF10, CCDC85B, CEACAM3, NDNF, APAF1, SMKR1, LPAR4, AHI1, ZNF329, GATAD2A, ZNF107, PODXL2, PCDHA4, RNF4, HOXB1, UBE2F, AS3MT, SPOPL, FLII, RPF2, ZNF653, FAU, ZNF490, PARP6, ARL3, ACSL5, CFAP221, CLEC17A, MYL6B, FOXA3, SSX3, OSMR, ASAH2, LDB1, LOC102723475, PLAAT2, TCEAL9, MRPS31, CWC25, TUSC2, CNTFR, GNA12, IL1A, ZNF716, KIAA1191, DUSP29, MAGEB4, RAD21, MAPKAPK5, CA12, CYP24A1, SLC4A4, KIR2DS5, MEX3A, NTHL1, ZNF713, RASSF6, METTL24, KRT81, PNKD, CNDP2, RPS4Y2, DUS2, EIF3E, PXT1, HS3ST2, PGAP1, CCNB1IP1, MED20, TCEANC2, STX2, MKRN1, RGS7BP, SEMA3F, AGMO, SPMIP10, POLR3GL, RFPL3, TRIM34, HDAC6, TAF1D, XPA, ZNF623, RAB15, GNG12, TEAD1, TSPAN7, SSX1, KIAA1614, SPMIP6, UTS2B, SCRN1, CHORDC1, RHOBTB1, WDR62, BLVRA, TXNRD1, ODC1, RFESD, CNTF, DNAAF11, DCAF15, SRRT, SPSB2, NDUFAF2, HOXC13, EBAG9, STEAP2, UBFD1, KLC2, LCE6A, EMCN, MRPL44, ISCA2, C11orf98, TRIM39-RPP21, WWC3, NKX2-1, CCDC28A, FAM163B, AIM2, FAM89B
